Gene lists read by software from the paper's tables and supplementary files (Rummagene). Names were converted to human gene symbols, whatever the organism studied; row order is not kept.

Genes (5): SCARF2, AKT1, APAF1, BCL2, CRK
Column: elife-79725-supp1.docx-0-Homolog
Caption: PCD mutants and quantified abundance of the defective mtDNA by digital-droplet PCR (ddPCR; see **Supplementary file 1**)  A summary of all mutants analyzed in the PCD pathway, including their known homologs, whether they are part of the core PCD machinery, if they are pro- or anti-apoptotic, whether they are mitochondrial proteins, and molecular details of the alleles analyzed

Paper: PMC10545429
